Paper: PMC13577902 (part 3 of 4)
Source: Rummagene, which extracts columns of genes from supplementary tables. Genes are given as human symbols even where the study used another organism, and not in the table's order.

Column: 43587_2026_1207_MOESM5_ESM.xlsx-J_RiboSeq_Expression-gene_symbol
Genes (1861): SAR1B, BMF, IFI27, UQCC6, CLEC2B, NDUFS8, POLR2M, TRIAP1, DNAJC24, LASP1, RPS11, UQCC4, C12orf76, HEXA, NAA50, SF3B6, UQCRB, RPL23A, G3BP2, VEZT, SNAPIN, LSM10, RAB30, SELENOM, RIPPLY2, AKR1C2, NKAIN4, INTS6, RPL34, HMGXB4, AIF1L, TM7SF2, MDH1, WAC, VSTM2L, EMC6, UBE2V1, SLC38A6, DBP, OCIAD2, ASDURF, ZNF680, ATXN7L1, ST8SIA1, LY6D, C1D, HSP90B1, GYPC, WDR49, STUM, MAX, CTNNA1, OXSM, CRABP1, H3-7, NSUN4, ARF1, WFDC2, CNIH4, ZSWIM7, PSMG4, HLA-DQB1, TMEM134, MMS19, H2BC13, PPOX, ELOF1, SRGAP2B, BAALC, YIF1A, DPYSL3, BANF1, LYRM2, H2AX, GNG3, SMCO4, TXNL4B, TMEM106C, CAMK2B, ARLN, PPDPF, FOXJ3, SIGMAR1, RAMP1, SRSF5, ADAM9, CFL2, CRYZL1, RPA3, BIRC5, JTB, BLOC1S1, AHSA1, RPLP0, AKAIN1, CSTF3, MTX2, SOD2, SKA2, KISS1, NINJ2, NOP10, N4BP2L2, SNRPD1, ATP5MC1, MAP1LC3C, NRL, RHEB, CMC2, COMMD6, NUTF2, PSMA3, NDUFA3, MATR3, CISD2, HTATIP2, ANXA6, AIRIM, FAM107B, TRIR, EEF1E1, SSBP1, PCBD2, TRAPPC14, FAM240C, CARHSP1, MOBP, RBM4, TAFA4, VPS8, ARPP21, AJUBA, SNRPD2, CEBPZOS, GRP, ISOC2, BBLN, TRMU, YDJC, UMAD1, ARHGEF15, EEF1D, GMFG, TSC22D1, PHACTR3, HNMT, DCPH1, PHYKPL, BCAN, CCDC126, PGPEP1, MIEN1, TMEM220, DYNLT3, NNAT, EIF1B, PIGH, SMIM13, CHMP6, NCBP2AS2, UBL3, BCL11A, CDK7, UFM1, KYNU, CFL1, RAB6A, EMSY, PTPMT1, THAP1, UQCR10, LCE1F, TMBIM6, ENY2, FKBP7, MCRIP2, RPL8, PRIMA1, CRABP2, ELK1, B2M, ADAT2, TNPO2, OSBPL8, FERRY3, PKIA, CCL8, METTL23, IKBKG, CDK2AP2, GEMIN7, RAB5C, RPL41, FAXC, TF, SF3B1, PURA, SARAF, ATP5MC2, TAF12, SMPX, ZNG1B, PHLDA3, PSD3, ELOVL5, TMEM179B, SMIM10L3, SNX20, CCNDBP1, ANAPC16, PDE6D, C19orf12, HCFC1R1, NSG1, CHCHD7, SEPTIN7, LGALS1, MT1A, NOVA2, TBCD, MORN5, MRPL34, PFDN4, GEMIN2, TMEM230, TUBB4A, RAD51C, SAYSD1, OARD1, FABP4, PCP4L1, CXCL12, NKX6-3, FAM3A, PHPT1, C6orf52, EXOSC3, CAMKMT, NACA, IFITM2, YPEL5, SSR4, C19orf73, SMIM14, C2orf76, ACYP1, MCRIP1, CDKN1C, H2BC18, ZNF814, UFD1, WDR7, LCE2B, CAND1, HDDC3, TIMCC, RMP24, H3C1, PFN2, PSMA7, GOSR2, TXNDC17, CST6, SEC61G, MRPL11, RAB8B, COX7B, CALML3, APTX, URI1, PDE1C, CHMP1A, MPV17L, LOC128092250, POLR2K, HIGD1A, FBXO31, PLPP1, SNORC, IMMP2L, FXYD6, SLC25A22, CCL5, S100A11, DNPH1, TSN, RPL28, CAPNS1, PSME1, SYS1, PRKCG, LLPH, MPV17, MTFP1, COX19, GNB5, SNRPG, C1orf21, MLF1, SPTSSA, SMIM10, NXT1, MAL, TXNL4A, SF3B5, UQCRQ, NPRL3, IDH3A, H2BC15, SNN, PHYHIPL, DBNDD2, PPM1N, TAC1, LIAS, TRAPPC6B, SDHAF3, HMGN3, SERP1, BSCL2, ZFR2, SPTLC1, XAF1, TRAP1, MKKS, ZNHIT3, NDUFA9, MT3, ITM2C, TOR1AIP2, MRPS12, CAMTA1, GATC, PCBD1, LOC128031833, LCE3A, CROT, UBE2D1, SVIP, IGIP, FKBP11, SPTSSB, VMO1, AK5, UBL5, ISCA1, MIMS1, REV1, HAUS1, S100A4, SBDS, H2BC11, PSD, TIMM10, TNFSF13, CEND1, LSM1, MRPL14, ACO2, TPM2, LARP6, RPP21, PCLO, MED9, HSPE1, SAP30L, SUMO4, CMTM5, CMC1, ABRACL, STXBP6, HEPN1, BOLA3, SLC60A1, LEPROT, NDUFS4, RTL8C, TPD52L1, CCL4, STOML2, ZNF470, ATP5F1E, SH2B1, DCAKD, DPF2, ANKRD11, NAA20, LSM3, CFAP221, PTRHD1, ODF2L, DAD1, LST1, PLP2, CHRAC1, ACTN1, VAMP5, MRPL33, ZBED11, LY96, GSK3A, SART3, CTXN1, DIABLO, EOLA2, DMD, ACP1, G0S2, RAN, CCK, NTMT1, LYZ, RASGRP2, HRK, GNAO1, CCDC157, COA1, PPP1CC, CIBAR1, ADIRF, ANKRD49, CFAP68, TMEM263, SLPI, PTP4A2, EFHD1, DNAJC19, BORCS8, SLC10A7, CEBPG, S100A10, DNAAF19, SEM1, FABP1, ATXN7L3B, SNX22, C10orf143, FAM241A, TMEM141, TCEAL7, IFITM1, MT1E, CISD3, PLEKHM1, ALG11, SPRR5, LOC128706666, CRCT1, NDUFA2, TMEM9B, TYROBP, HIGD1B, CST3, PTMA, SUMO3, HMGA1, CREBL2, ARMC7, NR2C2AP, GDE1, PDCD6, DGCR6L, NDUFS6, EXOSC2, SERPINF1, LRRC49, TMEM144, SLIRP, STX10, POLR1H, GOLGA7, OSTN, MTRFR, CHRNB1, CENPX, BUD31, C11orf71, RNF13, IFI6, ACTR3C, S100A1, RASD1, IRF5, LSM6, SH3BGRL3, POMT2, SERPING1, MRNIP, IQSEC2, ZACN, NRXN1, TCIM, TXNDC9, AKIRIN1, USP13, TMEM208, COX7A2L, S100A6, ANAPC13, PIGP, TMEM14B, DMTN, HDDC2, HECTD4, SMDT1, GINS4, STK24, GPALPP1, AAK1, TMX2, ITFG2, NOB1, MANBAL, NDUFA11, GAL, FAM229A, VAMP2, CRYL1, BLOC1S2, TRIM47, HCST, ATP5MC3, GABARAPL1, TMEM256, CCDC107, GNG11, SRSF7, TPM3, APPL2, NHLH2, YPEL1, SLC30A5, PFDN6, NDUFS3, PPCDC, H2AC20, DNHD1, TMBIM4, DCAF8, H2BC4, CA1, RPL5, GFUS, NDP, LOC128071547, CENPP, MRFAP1L2, MMP24OS, ACTG2, C1orf54, MRPL20, ZNF706, ATP6V1F, RPL26L1, SMIM3, TTR, BORCS5, SMIM26, STX4, TOMM7, KIF9, PIP4P2, ACAT1, DAP, SEPTIN1, DLG4, NAPA, GOLGA2, PPP1R14B, UQCRC2, MACF1, LRRC20, PMP2, SDHC, COX20, LYRM1, ETHE1, CISD1, PSMD2, MAP2K4, LSM7, C11orf96, SMKR1, DIPK1C, COX17, PSMB2, SYT5, MRPL36, RASSF3, CRIPT, TZMP1, LYRM9, RAB5IF, C17orf100, RPL15, NHP2, MED22, RPL14, SELENOT, GFAP, ITSN1, RPS15A, GNG4, APOC1, PHF5A, SELENOK, TIMM8A, CDC42EP5, SLC27A5, PPA2, NRN1, SRI, IPO8, TMEM243, MESD, MDM4, TMEM126A, H2AC4, POLR2D, HSPH1, H2AZ1, ACTR10, CYSTM1, STX8, PROCR, TMEM100, NBDY, PCNP, GADD45A, PPP1R14A, INO80C, TUSC2, NT5C, C12orf42, FAM120AOS, COPZ1, ZNF226, LYSET, PNKD, BCL7B, PTS, GNAS, TMEM234, SLC1A2, RAB35, H2BC12, RBX1, RPL18A, MAGOH, SLC12A5, SNAP23, ZNF343, CNTNAP2, DBI, RIIAD1, KRTAP23-1, LASP1NB, ZNF738, MSMP, ABCE1, DCAF11, PTP4A3, RNASET2, AHNAK, H2AZ2, UBE2D2, NRARP, SDAD1, SMIM45, PI3, SYP, SLC48A1, FRMD4A, CRCP, CEP104, NDUFAF3, HNRNPD, TOMM22, TUNAR, VPS26A, ROMO1, PFKM, HBD, TXN2, NRGN, RPL32, TMA7B, PNOC, TLCD5, LYPD1, LCE1B, ZNF493, MBP, NAE1, TMEM107, SMIM10L2A, CHCHD5, RANGRF, ATP5PF, CCDC28B, AP2S1, CCNO, DBNDD1, ZNF160, CHCHD10, NUBP2, TAX1BP3, APCDD1, CTXN2, COX7A2, NPB, POLR2I, RPS3, WDR83OS, SEC11C, H2BC21, GGCX, MRPL51, MFAP3L, HSBP1, UBE2A, COXFA4L2, NME1, MAPK10, ANKS1B, CHL1, NDUFB11, ATP6V0C, SMIM15, ATP6V0B, SPECC1, CNEP1R1, TMEM258, TRIM36, TUBB3, ATP5IF1, SCAMP1, VPS4B, PPIA, MT1H, RNF146, ZNF593, RPLP1, PSMC6, STXBP2, HBE1, C9orf85, PRR15, TBCA, LTB, PDRG1, TRAPPC2, UNC119, NPC2, SRXN1, ZNG1A, CHD5, TAOK3, INIP, AAMDC, SH3BGRL2, OSTC, C1orf162, NAT9, EPS15L1, FIBP, SYNJ2BP, DYNLT1, SPTAN1, SLC39A3, H2BC5, URGCP, IMMP1L, LAIR2, MVK, CFAP90, QARS1, TMEM203, TRAPPC4, H2AJ, OXCT1, FBXL20, ZFP28, PSMD8, GABARAPL2, PUF60, PDE2A, BTBD2, MGST1, CD52, TEX30, MYL6, TCEAL8, COX6A1, GDAP1, GNPTG, RWDD1, POLR2J, PDCD6IP, KRABD4, FABP3, UCMA, ATP6V1H, NAMPT, ISCU, NPPC, GBF1, ATP6V1G1, RAD54B, RABGAP1L, MARCHF3, LSM2, COPS3, LAMTOR2, TMEM216, PITHD1, MTSS2, LAMTOR5, DAPL1, EIF4E3, ELAVL4, LOC114841035, SMIM39, RPAIN, CRYAB, CDK2AP1, NPRL2, LYRM7, BLVRB, SUPT4H1, IKBIP, SMIM10L1, CLEC7A, PLEKHJ1, MAP1LC3A, NDUFV3, PEX39, PRRG1, COA3, TRRAP, ARK2C, APOL2, GOLT1B, RMDN3, RPL22L1, SPMIP6, MFF, BLOC1S5, IFI27L1, HAMP, COX4I1, RAD1, ARPC4, TMEM60, MED21, HILPDA, RIDA, C22orf39, PRR13, RNF8, C11orf24, HSPB1, MOCS2, CCNB3, PRDX5, LSM5, DPP7, GAS2, NDRG4, YIPF1, ZNF880, MRPS33, EIF3E, PYURF, RPUSD3, MRPL52, CTDNEP1, CNIH1, TMSB4Y, AGTRAP, MORN4, NFU1, HEBP1, NDUFB1, NDUFA1, C1orf53, POMP, LBH, FXYD1, ATP5MGL, MIEF1, TIMM8B, VPS45, SLN, C19orf25, ACTB, HOPX, ARL9, MUCL1, JOSD2, FAM229B, RNF227, EEF1AKMT2, PNRC1, ASPHD1, GGTA1, EPM2A, C11orf97, PXMP4, ARL16, UPF3A, YAF2, CMAS, H2BC26, COTL1, PITPNA, TLE5, PTTG1, PTK2, MED31, PTPA, DUSP23, CHCHD1, AMN1, TMEM170B, METTL26, TRAPPC6A, LY6E, POLR2F, GABRB1, RTL8A, DPM2, RAB3A, H3C15, XKR5, TCAIM, ARHGAP26, PSIP1, TMEM167B, PFDN1, PLA2G1B, PIERCE1, STK32C, MISO1, BET1L, VGLL2, H2AC21, RPL35A, RAD54L, NDUFB2, TM2D1, DGUOK, PIERCE2, MED11, IFT25, RSRC2, ATP6V1G2, TWSG1, CPLX1, BEX2, H2AC11, SERTM1, BBOF1, VKORC1, CALM1, ID2, PMM2, PHGDH, EIPR1, HMGA2, DCUN1D5, IFI27L2, CCND3, CCDC17, MAFF, SPATA33, PAIP2, VMA21, H2AC6, MOB4, DYNLRB1, ATPAF1, NPHP1, RBIS, NIPAL4, MRPL42, LEPROTL1, TRIQK, TMEM128, DYNLRB2, C1QA, MRPL48, ARHGEF7, RPGRIP1L, KMT5C, RPRM, RABAC1, RPL37A, TSPO, GNG2, AVPI1, AIF1, ZNF771, NDUFB5, LIMD2, H3-5, RBM5, ID3, ACAA2, CD99L2, PRSS3, NDUFB7, UBE2D4, TMEM242, ROPN1B, C14orf119, TMEM233, HEBP2, COPS9, PDXP, RHBDL2, ANAPC15, DNAJC12, OXR1, COA8, DDX39B, ECHDC1, COX14, LMO3, EDF1, DPY30, C8orf88, H2AC12, CYB5B, NDUFAB1, PLAC8, POP7, SELENOH, S100A13, TMEM170A, MAST4, SAT1, PWP1, ASPDH, TTC21A, LCE1A, PKM, PLGRKT, RPS21, CYP20A1, ANAPC11, TMEM14C, SCRG1, EIF4H, DHPS, PGRMC1, CCDC25, UGP2, FYN, IFT20, CTNNBIP1, FBXO9, PSMD3, ELOB, SDHAF1, IFTAP, IGFBP6, STK4, PCTP, FEZ1, FLYWCH2, CC2D2A, PIGY, PPP3CA, CENPW, CXCL8, MAD2L1, ACOT13, TMEM205, ZNF414, ERP29, RMI2, ATF7, PDZD11, CDC42SE1, SMIM30, SERP2, UBE2V2, HEATR5A, DDIT3, DNAJC8, MRFAP1, CS, POLR2H, POLE3, FREY1, PDCD5, NOP2, ZNF789, COMMD4, GSTA4, PET100, AP1S2, VXN, DAZAP2, INAFM1, SH3BGRL, LY6H, ENSA, ORMDL3, HSPB3, SSPN, PARD6B, HACL1, FAM107A, YPEL2, MED30, PAX8, OST4, ZFAND2A, CALB1, SMIM29, TIMP1, SDSL, GCHFR, GLS, IAH1, IFITM3, CARS1, RAB3GAP1, DDX20, PFN1, GTF2H5, CENPT, SLC51B, PTMS, MTURN, RNASEK, NDUFB3, RPS18, EIF4EBP1, CYB5A, TPRKB, RPS6, SNAPC5, CHN1, MTFMT, CAMK2N1, FDXR, DNAJC15, PMPCB, TIMM9, RBBP8, SNCA, SNX3, RPL35, FKBP1A, SUMF2, RBP7, EED, COPS7A, MRFAP1L1, POLR1D, STRN3, H2BC14, SPINT4, PHB2, CHRNA7, ZNF544, CDKN2A, HOXA10, SHISA5, ATP2A1, BATF3, UBE2M, LDOC1, C12orf57, MDK, ENO1, SCLT1, CRYGN, WWOX, ETFRF1, TRAPPC2L, PLSCR4, HYPK, SDHAF4, MEIG1, RRM2B, CNRIP1, NNT, ERN1, EPB41L3, LYSMD2, BTF3L4, APLN, BEX1, AQP1, RGCC, CCM2, EIF5A2, FAM241B, MDP1, NECAP1, MZT2B, CEP15, HPS1, YWHAE, RPS13, FAM81A, SLTM, ESAM, NDUFC2, KRABD5, XRCC5, HINT1, RACK1, SRSF3, C2orf68, MAG, HDIP1, EMC4, H2BC3, CCDC24, NMB, SELENOW, COX7C, TAFA1, GATD1, PANX2, ITGB1BP1, RPS27, TMEM265, MRPL27, AP4S1, RNASE4, RPL37, CDC42SE2, SLC1A3, STX16, VAMP3, BTF3, BICD1, MAP4, APRT, LOC112694756, RBM39, MTLN, BEX3, KDELR1, MCF2L, PKIB, SSNA1, DDA1, MRPS18A, SEMA4D, HDAC7, PPP1R1C, FABP6, COX7A1, MZT1, COX6C, NDUFB6, CAV2, HBG2, RAMP3, CAV1, UBE2D3, ERG28, OLFM1, SLC6A1, COA6, BEX4, COX5B, BABAM1, NPY, TMEM91, SMIM43, NAT16, SNX10, TSC22D3, CDK5RAP3, PINLYP, MRPL22, FUOM, IARS1, RAP1B, RNF181, SVBP, DUT, COA5, JAGN1, APOM, IER3, EIF1AX, ABHD14A, TMEM70, PSMG3, CEP76, FAM168A, RBP1, MCFD2, PSENEN, NUFIP2, TRA2B, TRA2A, FHIT, HOXA1, INPP4B, STAT1, H2AC25, SUMO1, ZNF626, CCDC32, POLD4, NME6, RABIF, PRKCB, TNNI3, KRTAP6-2, RIC3, DPM3, PIGBOS1, OXLD1, SEMA4B, COA4, INO80E, RNPS1, DYNLL1, ETV3, UQCC5, ETFA, GTF2A2, DRAM1, MICOS13, SNAPC2, MYO1B, CSTB, SCGB3A1, MRPS16, IDNK, NOSIP, CRADD, CUL2, CALCOCO2, MRPS6, RNF32, TMEM254, RNASE6, RAB1A, SNU13, CCDC3, TPI1, LAMTOR4, VCPKMT, OPALIN, ERLN, NUPR2, ATM, ILF2, SS18L2, EIF4EBP3, TAF13, SUMO2, UQCRHL, PSMD9, CD24, METTL21A, MPC1, SH3GL1, UQCC2, ZNF765, SAMD13, NIPSNAP2, ABITRAM, HSD11B1L, SNRPB, RPS23, PVALB, EFEMP2, RPL39L, ATP6V0E1, WDR47, MCRS1, MRPL21, NME3, GNPDA2, MGST2, MRPS18C, ANKFY1, ENHO, SMIM8, CARD8, ATG12, RASL10A, PAIP2B, GGCT, COQ6, FTCD, MAGOHB, AP3S2, POLE4, TRMT112, SFXN1, YWHAH, RPL9, C18orf32, ATP5MK, SNRPE, SS18, FTO, TMED2, ANG, RPL12, TAFA2, ATP5ME, CMTM8, TFPT, HRURF, MT1X, GPX4, PABIR3, ATP5F1B, CALM2, FADS1, EIF3K, PAGE3, UBE2G2, ARPP19, SMIM32, GNG8, ALKBH4, PET117, MZT2A, S100A7, DYNLT2B, MRPL41, MYL1, ZNF599, AKAP19, ATP6V0A1, NMT1, MRPL54, SNX17, RPL26, GMFB, SYNJ1, FIG4, LSM8, NCBP2, RAMAC, RNF166, SPACA4, CAMK2N2, EIF4G2, NDRG2, LBHD2, SMIM20, DOCK11, SLC31A2, MIX23, SMIM18, UBE2F, G6PC3, GON7, AKAP7, MED10, TOMM20, USE1, MANBA, ERH, RPS29, FAM151B, UBE2L3, RPL27A, MTX1, AIFM3, BEX5, PCDH1, KDM5C, TRAPPC3, DTYMK, MGP, H2BC9, VCF2, MAP1LC3B2, TOMM5, GNG12, ECSIT, ARL5A, FCER1G, TRAPPC5, CUTA, CA4, TPT1, MRPS21, SUB1, RBCK1, SLC6A13, DEPDC5, RPL13A, CTSC, MACROD2, GET1, LYRM4, VAPB, NAA38, HNRNPA3, RPP14, METTL5, C3orf18, EIF4A2, CYTL1, GABARAP, HSBP1L1, BEND6, IPO11, ANKRD10, PCP4, YWHAB, XTBD1, HMGN1, PCDHGC3, PNRC2, NDUFAF8, CARTPT, POLB, PGRMC2, ISCA2, RBBP6, MT-ATP8, NDUFAF2, LTC4S, STMN1, SH3GL3, ZFP90, RPS5, FGF1, NME4, MRPL53, TSEN15, ENO2, CKS2, TMEM14A, PABPC1, PCMT1, CHURC1, NUPR1, HMGN4, MAPK3, TES, ERICH4, TMEM88, PLP1, RLIG1, LAMTOR3, LOC127933115, FKBP1B, STMP1, H2BC17, POP5, POLR2L, RAC2, SCP2, NDRG1, ORMDL2, CPLX2, IFT43, S100A8, SDR39U1, EIF1AY, MAP1LC3B, MLLT11, GTPBP8, KNCN, TCTA, TIMM13, DEFB124, RPS15, BID, ERICH5, GUSB, TCEAL9, SEPTIN2, TUBB6, UBA52, COX5A, SPIRE1, LRRC23, CHCHD4, BRD3OS, DUSP16, DCTN2, RPL19, PLAC9, VPS29, NREP, WDR19, SPIN3, MRPL55, FXYD5, SMIM19, TMEM68, BACC1, TOMM6, MYL5, CFAP300, THEMIS2, GNG10, SNAP91, TMSB15A, FAU, SERF2, RPH3A, TUBA4A, CREM, CD63, TMEM127, ATL1, HBQ1, SMIM24, CIB2, TRAPPC1, PPP1R2, ATP5PD, TAC3, SRP14, NPM2, NIPBL, LRRC59, CNIH2, RPL31, UBC, VAMP4, TSLIG1, GNG7, MAPDA, GNG13, NIP7, YPEL3, SNRPF, CYREN, RPF2, DDHD2, CACFD1, EEF1B2, DEXI, TMEM218, KGD4, MFSD1, PIN4, EIF2B5, EMC8, SPCS1, MAP1B, TAX1BP1, CPPED1, HYAL3, BRI3, L1CAM, TAFA5, NT5C3A, RPS27L, SMIM12, UBE2L6, LYNX1, NXT2, SST, TRNT1, GFER, CTXN3, HERC4, TPM1, TRAF3IP2, HMGN2, BLOC1S6, ACYP2, FAM32A, ERVK3-1, CBY1, CYCS, CMC4, DNAJC25, ATP5MJ, RTL8B, RPS9, PPP2R2B, ZNF461, GARNL3, PRPF19, CTSH, NUDT8, UBE2K, LITAF, IFT22, TANC2, TATDN1, CNFN, TMEM18, S100A12, RPS24, NARS1, BOD1, C1orf115, PHKG2, RDX, RPS25, MSRB3, CACNA1E, MT1G, SIVA1, YPEL4, EIF1, PRDX2, NDUFV1, LYPD6, NDUFA5, SMIM1, C2orf15, UBALD1, MYL9, NATD1, BBIP1, NDUFA6, MRPL57, PFDN5, NDUFA12, INTS8, SPRR2G, CXCL14, MTPN, RNF7, RPL24, LRR1, RGS6, POLR3K, ACTR6, MRPS24, HNRNPUL1, CINP, CAMLG, CHMP4A, CKLF, IQGAP1, RPS12, CRYM, DPH3, DSTN, CAPZA2, VDAC3, CCL2, NECAB1, BLCAP, HIGD2A, GNG5, GREM1, RPL30, DTNBP1, SRP19, SMAD3, CDKN2B, PIN1, CHORDC1, HBM, GSKIP, CIAO2A, C19orf53, RPS19, LYSMD3, PPP1R11, SZRD1, PYDC1, RPS20, EIF4EBP2, NDUFB4, S100A9, MORN2, PLEKHB1, LSM4, PON2, GLRX, BET1, CDV3, THTPA, PEA15, CALHM6, LAMA4, RPRML, TFG, AKR1A1, SRP9, FKBP2, C14orf132, ID1, C3orf22, C1orf122, TFAP4, RPL36AL, CCDC86, SCOC, ALDOC, LZTR1, RNF4, ADNP2, PPCS, AK2, ING3, DPM1, UQCC3, DNAJC27, TFE3, CCL3, MRPS14, ARRB2, SRRM1, TFCP2, LCE3D, ECRG4, NTAQ1, PTGES3, GRIP1, MACROH2A2, BRWD1, S100A16, LIN7B, DERA, MRPL47, PRPSAP1, HNRNPU, NDUFS5, TMEM167A, CETN3, SCT, ACBD7, YWHAZ, H2AC14, DNAL4, PDIA3, ZNF302, EPB41L1, SEC61B, DYNLL2, YBEY, MRPS28, RPS19BP1, SETD7, BRK1, DMAC1, SAFB2, MPC2, SLC26A11, BOLA1, DCUN1D1, VAMP1, LAGE3, FAM162A, NUDT2, GSTM1, TMEM41B, BCL2L12, APOD

Column: 43587_2026_1207_MOESM7_ESM.xlsx-A_Stringent_50pct-gene_symbol
Genes (416): FXYD7, TOMM6, ATP5MF, PNKD, TIMM10, HBB, GNG7, MUSTN1, C17orf100, POLR2K, TRIAP1, ZNF706, RPS26, ATG12, COXFA4L2, C19orf53, IFT25, VAMP3, TRAPPC2L, COTL1, HSPE1, NBDY, HOPX, HIGD1A, ATP6V1F, RPS29, ABHD10, SELENOH, TXN, SDHC, RPL26L1, MPC1, SNU13, SF3B5, SRP19, STMN1, GNG4, PPP1R14B, SRP9, MPC2, EIF1AX, OXCT1, CRABP1, SELENOM, COX5A, ROMO1, ELOB, COX6B1, C12orf57, SLC35A4, LSM2, YPEL5, RTL8C, S100A13, LYZ, MRPS21, TXNL4B, ARPP19, ATP5PF, PDRG1, MRPL34, SYNJ1, POLR2M, H2AX, NDUFB7, MRPL57, ATP6V1G1, COX20, C18orf32, CNIH4, DEFA1, MRPS14, CXCL14, MZT1, RPLP2, BORCS8, TAX1BP3, UQCRB, RAN, MT2A, PCP4L1, GON7, ACYP1, RPS19, SNRPD3, UQCC4, CDC42SE2, SVBP, RPL28, GFAP, RPL36AL, SNRPF, GMFB, TMSB15A, MT1H, SDHAF3, MDK, MRPS17, MRPS16, DYNLRB1, LSM6, GNG5, GNG10, UFM1, UQCC2, S100A12, TIMM8A, UQCR11, H2AC21, CST3, UMAD1, TIMM13, HSBP1, ATP5MK, UBE2V1, IER3IP1, SUMO1, GNG13, POLR2D, TMEM263, NINJ2, STUM, S100A6, S100A4, MT1M, MPV17, TOMM22, TUBB6, SRXN1, NDUFC2, ABRACL, RPL36A, MT1G, ACYP2, MMP24OS, GYPC, CRIP1, NRGN, MAG, MT1E, TXNL4A, DYNLT1, SLIRP, PDCD6IP, C1orf122, DYNLL1, ATXN7L3B, MRPL51, MTPN, CISD3, ATP6V1G2, CAMK2N1, RPS27L, PPP1R11, POLR2I, RABIF, GET1, CYB5B, TMEM233, GNG8, UQCC6, FKBP1B, TRIQK, CAV2, COMMD6, HMGN4, RAB5IF, FABP1, PFN1, RAMAC, BOLA2, H3-3A, DYNLL2, RBP7, TUSC2, RBP1, EIF1AY, LSM7, CPLX1, NDUFA12, BANF1, CEBPZOS, UBL3, COX7A2L, S100A16, PHPT1, DDA1, MRPL54, TTR, S100A1, MT1F, MKKS, PEA15, NDUFA9, COX5B, TAC3, KGD4, NDUFA5, CALML3, TSC22D1, GNG12, HBE1, SUMO3, C1orf21, RPL36, LSM4, NDUFB3, MANBAL, CMC1, MYCBP, HINT1, RPL35A, CTNNBIP1, MRPS12, RPA3, NCBP2AS2, COA5, UQCR10, PCBD2, BRK1, SNCG, SYNJ2BP, LYRM2, LYPD6, PCP4, NDUFA7, APOC3, BORCS7, VAMP4, HMGN1, SAA2, TIMM9, AHSP, DYNLT3, CARTPT, PET117, RAP1B, ATP6V0C, FKBP1A, PHLDA3, TAFA5, CHCHD10, NOP10, LYRM1, COA4, LSM8, GABARAPL1, NUTF2, DAP, CKMT1B, RPL27A, MIX23, COA3, SNCA, HBD, UBE2V2, NDUFA2, FHIT, LAMTOR5, TIMCC, ARPP21, MLLT11, S100A10, MTURN, ETFRF1, H4C1, EMC6, PSD, RPL31, SNAPIN, TMSB10, TIMM8B, TXNDC17, AIF1L, LYRM7, SMIM18, TSTD1, SMIM8, RIDA, MAGOH, EIF4EBP2, SH3BGRL2, NDUFS5, ATP5MJ, HMGA1, RPL32, RPL34, RPL30, C19orf25, SCRG1, H2BC26, GOLT1B, MED22, TMEM167A, COXFA4, PTRHD1, GNG2, CSTB, APOC1, PLGRKT, MIEN1, DUSP23, FAM107B, CARHSP1, COX6C, AAMDC, GABARAPL2, CRABP2, TOMM20, UBE2D2, SH3BGRL, NDP, SMIM12, AKAP7, MT3, GNG11, MRPL41, SDHD, PTGES3, GATC, CPLX2, TAFA2, SNN, BBLN, SRSF7, TMSB4X, MICOS13, RNF7, H2BC12, NDUFA6, TCEAL7, ATP5ME, ARF3, MIF, LYRM4, SNRPE, PHF5A, HBG2, PKIA, LYRM9, LDHB, POLR1D, OPALIN, COX7A1, FABP7, ELOC, SAA1, PFN2, GNG3, RPL26, FKBP2, ACOT13, NDUFAF8, PYURF, POLR2H, LIMD2, PPIA, NDUFV3, RGCC, CMC4, DPY30, CDC26, TIMM10B, APOA2, MCFD2, MRPL42, MGST1, GSKIP, SNCB, AKAP19, GLRX, CISD2, SPATA33, NDUFB1, DAD1, MGST2, PVALB, NUDT2, MT-ATP8, SMPX, LGALS1, ACBD7, ASDURF, VAMP2, PFDN4, DDT, GMFG, OSBPL8, HBA1, SDHAF4, TOMM5, MAP1LC3A, SLC12A5, SZRD1, PMP2, AP2S1, PSMG3, FABP5, PDE6D, MRPS33, COX17, PFDN6, VMA21, COX19, SST, PIGBOS1, SELENOW, MT1X, MRPS6, SF3B6, SMIM13, H3-7, CEND1, CISD1, LAGE3, NDUFB6

Column: 43587_2026_1207_MOESM8_ESM.xlsx-E_Volcano_TrEMBL_altORF-gene_symbol
Genes (917): MRPL21, STK24, DNAJC8, SERP2, DCAF8, MTFP1, HNRNPU, FXYD6, SPIN3, SLC1A2, SUMO1, KDM5C, RPF2, OPALIN, TMEM88, TPM3, CD63, RPS6, GABARAP, TRAP1, H2AZ1, GNG2, ACTB, RPS11, RPL37, BABAM1, UQCRH, RPL23, TTC21A, SPINK2, EIF4G2, LYRM2, DCPH1, FAM151B, CDK7, SAR1B, FAM3A, C1orf54, RAB8B, PPP1R14B, HSPH1, LSM4, RPL21, PPP1CC, GOLGA2, PVALB, TNNI3, PPIA, ECSIT, HBD, RNF181, ANKRD11, KIF9, MT1E, CNIH4, KGD4, CRYAB, EIF5A2, TPI1, PHACTR3, VPS45, JAGN1, CHORDC1, SH3GL1, CTDNEP1, YWHAB, RPS25, EIF3K, NRXN1, FAU, ACTR10, IFI27L2, EEF1AKMT2, PIP4P2, RPL30, LRRC74BNL, EIF4A2, ABITRAM, RNASET2, PSME1, NAT9, LAMTOR5, TLE5, S100B, FABP5, TSLIG1, MT2A, EIPR1, SNX17, NSF, MAGOHB, CKLF-CMTM1, GFUS, QARS1, DCUN1D1, DOCK11, CDKN1C, DDX39B, SUPT4H1, SELENOK, ARF1, STK32C, RPL35A, TNFSF13, NDRG1, VKORC1, COTL1, BOLA2-SMG1P6, ATP6V0A1, TAF12, DCUN1D5, SUMF2, GNAO1, GDE1, RNF146, RPL27A, NDUFC2, SZRD1, COPZ1, RMDN3, AAK1, DNAJB1, SNAPC2, DNAJC19, LDHB, RAB4B, CDK5RAP3, PPP3CA, N4BP2L2, LOC114841035, NPHP1, EPM2A, NDUFB6, GOSR2, SERPINF1, RHOA, FKBP1A, PROCR, RPL13A, TUBB4A, AIFM3, ZNF19, SYP, HAUS1, PDIA3, RPS18, NDUFV1, TOMM7, PON2, PCLO, SERPING1, HNRNPD, PHKG2, ANKRD49, NDUFA12, PEA15, CHL1, TSPO, MAST4, MAPK10, SDSL, DAPL1, CCDC28B, TAX1BP1, RASGRP2, FTCD, RPS27L, MIMS1, NUBP2, RAB13, NT5C3A, ADNP2, SEMA4D, TMEM14B, CSTB, L1CAM, EED, VAMP8, PHYKPL, COX5A, RAB3GAP1, MT3, LAMTOR4, MKKS, NPC2, ACAT1, TRIM47, AK5, MRNIP, ZNG1C, NARS1, RAC2, NT5C, ELOB, DAD1, SAYSD1, NME1, YWHAE, SH2B1, WDR19, NACA, LRRC23, ZNF302, SMIM7, HSPE1, TATDN1, SYN1, SRRM1, TMEM179B, NDUFA13, SAA2, EEF1D, APOD, METTL5, LSM7, PCNP, CCDC157, SYT5, APCDD1, EOLA2, CHMP4A, OXSM, PHGDH, RPL19, PLP1, RPS24, PCMT1, RSRC2, GNB5, FERRY3, MYL6, ADIRF, NDUFS3, NIPSNAP2, SLC12A5, NIPBL, TAX1BP3, MDH1, PSMD3, COX6B1, ANKRD10, TMEM127, MYO1B, ELAVL4, NDUFAF2, RBM39, NHP2, POLR2I, MIEN1, COQ6, RAN, C12orf76, WDR49, SPCS1, CCNDBP1, FBXO31, PCDH1, MANBA, RHOC, REV1, NAA38, TOMM5, ENSA, TUBB3, MAX, ATPAF1, COX7A2, TMEM126A, PFKM, DBP, AMN1, IKBKG, SNAP91, PRKCB, SRI, PLSCR4, NDUFA9, FAM32A, CHMP6, RPL35, PFDN5, NOP2, SBDS, PKM, TYROBP, YWHAZ, ASDURF, SPTAN1, COX7C, HDAC7, CS, CTSH, PMFBP1, ZNF470, SLC1A3, TF, RPL22, DGCR6L, IGFBP6, TMEM106C, RPLP0, APPL2, MRPS28, ELOF1, ZFP28, NDRG2, C11orf98, MLF1, NSUN4, MRPS24, VPS4B, SLC3A2, PIGH, C11orf24, GARNL3, SNRPB, PNRC1, TM2D1, RNF4, RPS9, TMEM258, CCDC25, MISO1, SDR39U1, PANX2, LZTR1, ATM, TUBB6, GNPDA2, NDUFA11, PSMD8, CRYM, CMAS, UQCRC2, ACTG2, NDUFA6, SLC26A11, NAMPT, EPS15L1, IFI27L1, HNRNPA3, MZT2A, SARAF, FAM162A, SOD2, ALDOC, LSM8, AKAIN1, URGCP, RPL36A, UBE2A, LY6E, DMD, MAPK3, COPS3, BTBD2, RAB6A, CYB5B, CNEP1R1, SETD7, ABCE1, SRP9, DPP7, WAC, TFCP2, NAE1, CDC42, TUBA1A, CAMLG, HPS1, TES, CACNA1E, DNAJC25, CCDC107, GFAP, BSCL2, CAPZA2, STXBP1, MAG, VAMP2, H3-3A, HSP90B1, ASPHD1, WDR7, MVK, FDXR, RPS21, CALM2, HACL1, PIN1, FIBP, RPL31, AKR1A1, SEPTIN2, FRMD4A, C12orf57, ZNG1B, CA1, BCAN, TANC2, RPS13, CALB1, RPL26, SLC25A22, RPL5, RPS3, IFI27, FAM120AOS, DCAF11, MACF1, MCFD2, PET100, TNPO2, ORMDL2, CHN1, COX7B, ACTR6, MDM4, PTK2, NME2, B2M, DCTN2, CFL2, AAMDC, TMBIM4, MTX2, TM7SF2, GPX4, TRIR, TRAPPC2L, KYNU, EIF4H, INO80C, CALM1, SEC11C, PMPCB, SCAMP1, PTPN7, OSBPL8, CCDC24, PSMB2, PSMG4, SPIRE1, PGRMC2, FAM81A, RAB5C, KRTCAP2, PLEKHA6, TXK, PITPNA, HMGXB4, AP2A2, DDHD2, STAT1, PSENEN, RNF227, URI1, CA4, ITSN1, DIABLO, SRSF7, NMT1, RPS23, ENY2, CETN3, MPV17, NDUFA3, RPS15A, MSRB3, NDUFA7, MRPL27, HNRNPUL1, ZNF414, TUBA4A, LOC127933115, ENO1, FYN, GTF2A2, TXNDC17, PLEKHJ1, SELENOT, TXN2, ARMC7, LIAS, RNPS1, UBALD1, SLIRP, MAP2K4, MORN5, RPH3A, G3BP2, ARHGEF15, FBXL20, SLC27A5, HEBP2, DYNLRB1, DEPDC5, ARHGEF7, LOC128706666, SEPTIN1, CHMP1A, SRGAP2B, AQP1, GSK3A, TMED2, TMX2, TRA2A, YIF1A, BLOC1S5, HBA1, MAP1B, IER3, EIF2B5, ACTG1, SYNJ1, MICOS13, ARK2C, MT1G, IFTAP, SCRG1, GOLGA7, ARRB2, AK2, MBP, ODF2L, RPL24, GNAS, SEM1, STX4, DPYSL3, POLR2F, MTX1, NIPAL4, CHD5, COX4I1, PRPSAP1, RPL29, RGS6, DPF2, SLTM, PURA, ACYP1, NDUFAB1, ACTR3C, SFXN1, GUSB, PDCD5, TPM2, PAX8, FOXJ3, RPL23A, NPRL2, GBF1, XRCC5, ACAA2, ACTN1, PDE2A, SNAP23, NDUFB11, CHURC1, ATP6V0E1, CAPNS1, CNIH2, GRIP1, ERVK3-1, DLG4, SRSF5, CCM2, CFAP221, HMGN3, OARD1, UBC, CCDC32, VXN, AP2S1, STX10, TIMP1, RBM14-RBM4, YWHAH, IARS1, MIX23, CMC1, NAPA, SAFB2, VPS26A, IMMP1L, GMFG, LOC128071547, TMEM134, GATD1, S100A1, PSD, USP13, UPF3A, NNT, UGP2, STRN3, NEDD8, RPS5, PCDHGC3, GET1, NTAQ1, NDRG4, HBB, STK4, RAMP1, DBNDD1, CKMT1B, ATP2A1, CYP20A1, ILF2, MISFA, PDXP, SCLT1, RAB35, ZNF771, OSTC, HEBP1, C11orf96, SCOC, CRYL1, PSD3, DAZAP2, GNPTG, ASPDH, MCF2L, NDUFS4, ARL16, TSC22D3, LSM5, SNRPF, DHPS, CUTA, RHEB, PPP2R2B, FBXO9, TBCA, IPO8, RPS16, PRKCG, GGCX, PDCD6, LOC128031833, SLC6A1, FAM240C, NBPF9, IFITM2, TPM1, HLA-DQB1, CHRNB1, UNC119, VPS8, CUL2, MOB4, LASP1, IDH3A, SKA2, PTPA, WDR47, FADS1, ARHGAP26, GABARAPL2, RPL9, SEPTIN7, MCRIP1, CALM3, RPL18A, RPA3, TFG, ETFA, PPA2, GSTM1, PRSS3, MRPL51, RPS15, CARS1, ZNG1A, UQCC2, ITGB1BP1, SS18, PPCDC, PABPC1, ATP5MG, LMO3, SRP14, ATL1, GSTP1, CFAP68, DERA, HSBP1, VDAC3, CALCOCO2, EFEMP2, PDE1C, BLOC1S6, NPRL3, PGPEP1, NKAIN4, PPP1R2, TRMU, TRAPPC5, CENPX, PDCD6IP, STOML2, PIK3C3, POLR2J3, SNCG, RPS19, RBIS, SSR4, PPOX, CAMK2B, G6PC3, ZNF814, FXYD7, NDUFA5, CENPT, TMBIM6, DTYMK, CENPP, SDAD1, SAT1, RPS17, LOC128092250, MACROH2A2, RNASEK, DNHD1, CEP104, STX8, TFPT, ZNF544, NME3, BTF3, DUT, EEF1E1, RAD54L, PDE6D, UBE2D3, SUMO3, ENO2, ATP5F1B, MZT2B, IQGAP1, TMEM230, UFD1, BLOC1S1, TBCD, EPB41L1, POLB, ABHD14A, NOB1, SIGMAR1, BBOF1, DTNBP1, PSIP1, CEP76, SLC38A6, ANKS1B, APOC1, LITAF, ZBED11, VCF2, ACO2, CRYZL1, EPB41L3, DMTN, MRPL52, UBE2V2, MCRS1, TMEM205, RPL8, SNCA, NDUFB2, PSMA3, GLS, METTL21A, SH3GL3, PSMC6, UBE2M, GDAP1, SMAD3, GPALPP1, RPS3A, USE1, RABAC1, EXOSC3, CMC2, NTMT1, ISCA2, BCL2L12, ADAM9, AHSA1, APOL2, RPL14, EEF1B2, TXNL4A, ATP6V0B, EXOSC2, SEMA4B, CIBAR1, ARF3, FABP3, NDUFB4, RNF13, BTF3L4, CANX, HSPB1, TRAPPC14, UBA52, CAMTA1, CAST, VAMP3, RDX, COPS7A, EIF3E, VPS29, LRRC59, TRRAP, SNRPD2, PSMD2, TFAP4, ATP6V0C, C1QA, PLEKHM1, RPGRIP1L, LRRC49, BLVRB, PAM16, MATR3, TMEM144, ACP1, NAA50, RAP1B, RBBP8, MFF, GUCA1A, BCL11A, NOP10, STXBP2, ETHE1, PLPP1, ATP5MC2, MRPL48, PPP1R14A, RPL38, ALG11, FIG4, CPLX2, PLEKHB1, CAND1, PUF60, EMC4, CFL1, PPP1R11, GFER, MRPS33, PITHD1, UBE2K, HECTD4, PRR13, SLC60A1, MRPL55, RPL36, MRPL11, RPS20, COX17, ATP5MC1, CTNNA1, RPL22L1, HINT1, PRDX2, OXR1, PTTG1, ZNF461, OXLD1, ATOX1, ITM2C, RAB30, TRAPPC4, PHB2, MTSS2, GSK3B, LYZ, POLR1D, HEXA, FTH1, IPO11, LOC112694756, AIF1L, COA8, ANXA6, SMIM24, PRPF19, NOSIP, PFN1, TXNDC9, DPM1, TAOK3, EFHD1, INTS8, NCBP2, RACK1, NDUFS8, ATP6V1H, SPECC1, AP1S2, RAB3A, NOVA2, LYRM9, IFITM3, GCHFR, RBCK1, GEMIN2, H3-3B, ANKFY1, TMEM208, MRPS18C

Column: 43587_2026_1207_MOESM9_ESM.xlsx-B_RBP_Enrichment_byType-rbp
Genes (70): SRSF7, CPEB4, RBM46, RBM5, SRSF9, SAMD4A, PTBP1, KHDRBS3, SFPQ, HNRNPA2B1, CELF5, PTBP3, CNOT4, DAZAP1, RBM6, NOVA2, KHDRBS2, PPRC1, FXR2, KHDRBS1, PCBP1, ZC3H10, RBM4, RBMS1, EIF4B, MATR3, ESRP2, SRSF2, TIA1, LIN28A, ZNF638, RBM3, ZCRB1, SNRPA, YBX1, YBX3, FXR1, SART3, CELF6, RBM41, RBM4B, RBM8A, YBX2, HNRNPA1L2, SNRNP70, ENOX1, ELAVL2, PABPC1, PABPN1, MBNL1, RBM24, RBM42, ANKHD1, RBFOX1, CELF4, HNRNPL, PCBP2, RBM28, MSI1, FMR1, HNRNPH2, U2AF2, CPEB2, G3BP2, RALY, TARDBP, A1CF, PABPC5, PABPC3, NUCLEOLIN
